Paper: PMC7329904
Source: Rummagene, which extracts columns of genes from supplementary tables. Genes are given as human symbols even where the study used another organism, and not in the table's order.

Column: 41413_2020_101_MOESM10_ESM.xlsx-Supplementary_Table_3-Gene_in_this_region
Caption: As of December **1**  Supplementary Tables
Genes (6): AAGAB, EFCAB5, MUC1, RERE, SSPN, TMEM175

Column: 41413_2020_101_MOESM10_ESM.xlsx-Supplementary_Table_6-Gene
Caption: As of December **1**  Supplementary Tables
Genes (31): ADAM15, ANKRD13B, AP5B1, BANF1, BLMH, CALD1, CORO6, DGKQ, EFCAB5, EFEMP2, EFNA1, ENO1, GAK, GBA1, GIT1, GRN, HCN3, IQCH, MAP2K5, MTX1, MUC1, OVOL1, RERE, SKOR1, SLC50A1, SMAD3, SSH2, THBS3, TMUB2, TP53I13, UBQLN4

Column: 41413_2020_Article_101.nxml--Gene_in_this_region
Caption: In our two-stage design, we attempted replication of the 7**2**  Pleiotropic genome-wide significant SNPs associated with heel BMD Z-score and nonbone phenotypes in the replication phase in the UK BiobankDLEU1SSPNTMEM175SLC30A10IntergenicdEFCAB5REREIntergeniceAC004596.1MUC1AAGAB
Genes (7): AAGAB, EFCAB5, MUC1, RERE, SLC30A10, SSPN, TMEM175
